Paper: PMC5472738
Source: Rummagene, which extracts columns of genes from supplementary tables. Genes are given as human symbols even where the study used another organism, and not in the table's order.

Column: aging-09-1375.nxml--Antigen
Caption: Hypothalami and pituitary glands from females aged 6-**1**  Antibody antigens, final dilutions, and sources used for immunohistochemical staining of baboon (P. hamadryas) brain tissueAVPCRHGRp-GRMR11βHSD111βHSD2H6PDPOMC
Genes (5): POMC CRH NR3C2 AVP H6PD
